Gene lists read by software from the paper's tables and supplementary files (Rummagene). Names were converted to human gene symbols, whatever the organism studied; row order is not kept.

Genes (26): ABCC9, ACTC1, CASZ1, DES, DSG2, DTNA, EMD, FLNC, LMNA, MYH6, MYH7, MYL3, MYPN, NKX2-5, PKP2, PLN, PRDM16, RBM20, RYR2, SGCD, TNNC1, TNNI3, TNNT2, TPM1, TTN, VCL
Column: 41598_2024_77360_MOESM1_ESM.docx-0-Gene

Genes (201): AARS2, ABCC9, ACAD9, ACADVL, ACTC1, ACTN2, AGK, AKAP9, AMPD1, ANG, ANK2, ANKRD1, ARFGEF2, BAG3, BMP10, BMPR1A, BOLA3, BRAF, CACNA1C, CACNA2D1, CACNB2, CALR3, CAPN3, CASQ2, CASZ1, CAV3, CHD7, COL4A1, COL7A1, COQ4, COQ8A, COQ9, COX10, COX15, CPT2, CRELD1, CRYAB, CSRP3, CTNNA3, DAAM1, DES, DMD, DMPK, DNAJC19, DSC2, DSG2, DSP, DTNA, ELAC2, ELN, EMD, ERBB2, ERBB4, EYA4, EZH2, FBN2, FGF16, FGF9, FGFR1, FGFR2, FHL1, FKTN, FLNA, FLNC, FLT1, FXN, GAA, GATA4, GBE1, GFRA1, GJA1, GLA, GPD1L, GTPBP3, HADHA, HADHB, HAND2, HBB, HCCS, HCN4, HFE, HMGCL, HRAS, ILK, IRX4, ITGA7, JAG1, JUP, KCNE1, KCNE2, KCNE3, KCNH2, KCNJ2, LAMA4, LAMP2, LDB3, LMNA, LMX1B, LRPPRC, MADD, MAP2K1, MAP2K2, MBL2, MEF2A, MIB1, MLYCD, MMACHC, MRPS22, MTO1, MYBPC3, MYH11, MYH6, MYH7, MYL2, MYL3, MYLK, MYOZ2, MYPN, NDUFA11, NDUFAF1, NDUFS2, NDUFV2, NEBL, NEXN, NKX2-5, NNT, NODAL, NOTCH1, NOTCH2, NR0B1, NRAS, NRG1, NSD1, PDGFRA, PKP2, PLEC, PLN, PMP22, POLG, PRDM16, PRKAG2, PRKAR1A, PSEN1, PSEN2, PTGS2, PTK2, PTPN11, RAF1, RANGRF, RBM20, RIT1, RPS6KA3, RPS7, RYR1, RYR2, SCN10A, SCN1B, SCN3B, SCN4B, SCN5A, SCO2, SCRIB, SDHA, SDHAF1, SDHB, SDHD, SGCD, SLC22A5, SLC25A20, SLC25A4, SMAD3, SMAD7, SMARCA4, SNTA1, SOS1, SPRED1, SQSTM1, STARD3, SYNE1, SYNE2, TBX20, TBX5, TCAP, TGFB3, TGFBR1, TGFBR2, TMEM43, TMEM70, TMPO, TNNC1, TNNI3, TNNT2, TPM1, TSFM, TTN, TTR, VARS2, VCL, VEGFA, YWHAE, ZNF25
Column: 41598_2024_77360_MOESM1_ESM.docx-2-Gene

Paper: PMC11649763
